Source: Rummagene, which extracts columns of genes from supplementary tables. Genes are given as human symbols even where the study used another organism, and not in the table's order.

Genes (17): CFTR, HIF1A, HP, AMPD1, MT-ND5, ATP1A2, ADRB2, ADRB1, CKM, BDKRB2, APOE, HLA-A, SCGB1A1, UCP2, ACE, PPARGC1A, IL6
Column: ijph-40-1.nxml--Genes
Caption: athletic performance (25). Some important genes related sport performance phenotypes are summarily listed in **Table 3**  Genes and phenotypes related to endurance and muscular strength of athletes (24, 25)DIO1GDF8MYLKNR3C1TNFCFTRCNTFRIGF2CNTFACTN3VDRIGF1COL1A1ACE

Genes (14): VDR, CNTF, IGF2, COL1A1, MYLK, IGF1, ACE, DIO1, MSTN, CNTFR, ACTN3, NR3C1, TNF, CFTR
Column: ijph-40-1.nxml--Genes_1

Paper: PMC3481729
